Paper: PMC13562552
Source: Rummagene, which extracts columns of genes from supplementary tables. Genes are given as human symbols even where the study used another organism, and not in the table's order.

Column: 41467_2026_76209_MOESM4_ESM.xlsx-Figure_4d-Figure_4d
Genes (10): ALDOA, ENO1, GAPDH, GPI, LDHA, PFKL, PGK1, PGM1, SLC2A1, TPI1
